Gene lists read by software from the paper's tables and supplementary files (Rummagene). Names were converted to human gene symbols, whatever the organism studied; row order is not kept.

Genes (8): GAPDH VEGFA CTSK IL6 BGLAP TNFRSF11A SPP1 TNFRSF11B
Column: AOS-84-45206.nxml-Table_2-Gene

Paper: PMC12757965
